Source: Rummagene, which extracts columns of genes from supplementary tables. Genes are given as human symbols even where the study used another organism, and not in the table's order.

Genes (7): EXOC4, FHIP1A, LRRC37A2, PANK2, PSMD14, SCG3, TBC1D21
Column: 41380_2023_Article_2292.nxml--Unnamed_8
Caption: Genome-wide association tests for RTV in the discovery analysis identified **1**  Genome-wide significant loci for the discovery GWAS of RTV in 404,302 individualsPSMD14RP11-424M21EXOC4RP11-707P17.1INSYN1LRRC37A2MAVS

Genes (5): EXOC4, INSYN1, LRRC37A2, MAVS, PSMD14
Column: 41380_2023_Article_2292.nxml--Unnamed_9

Genes (5): CNTNAP4, EXOC4, LRRC37A, NSF, TBC1D21
Column: 41380_2023_2292_MOESM2_ESM.xlsx-Table_S6-Table_S6_Genome-wide_significant_p_2_61_x_10-6_genes_identified_in_MAGMA_analysis_of_the_discovery_RTV_GWAS
Caption: nucleus, pallidum, putamen, and thalamus were used to calculate genetic correlation estimates. Supplementary Table **1**  Supplementary Tables

Genes (26): ARL17A, ARL17B, CDC27, CNTNAP4, CRHR1, DMXL2, EFCAB13, EXOC4, FHIP1A, GLDN, INSYN1, ITGB3, LRRC37A, LRRC37A2, LYSMD2, MAVS, NPEPPS, NSF, PANK2, PSMD14, SCG3, SLC4A10, TBC1D21, TBR1, WNT3, WNT9B
Column: 41380_2023_2292_MOESM2_ESM.xlsx-Table_S7-Table_S7_Identified_genes_from_the_discovery_RTV_GWAS_used_as_input_for_gene_set_enrichment_analysis; 41380_2023_2292_MOESM2_ESM.xlsx-Table_S7-Unnamed_1
Caption: nucleus, pallidum, putamen, and thalamus were used to calculate genetic correlation estimates. Supplementary Table **1**  Supplementary Tables

Paper: PMC10730420
